Gene lists read by software from the paper's tables and supplementary files (Rummagene). Names were converted to human gene symbols, whatever the organism studied; row order is not kept.

Genes (62): PRKD3, SIGLEC11, MYO15A, ADAM10, WNT3, TPCN1, PICALM, CTSB, SNX1, CD2AP, SHARPIN, ADAM17, LILRB2, IL34, SEC61G, MAF, SPPL2A, FOXF1, NME8, PTK2B, CTSH, PRDM7, CASS4, RHOH, KAT8, HS3ST5, ANK3, NCK2, TMEM106B, MME, APP, COX7C, GRN, FERMT2, ANKH, PLCG2, TSPOAP1, ICA1, BIN1, INPP5D, TNIP1, SLC2A4RG, RBCK1, TREM2, ABI3, IDUA, SORT1, ECHDC3, EPHA1, ACE, APH1B, UMAD1, CR1, ABCA1, PLEKHA1, ADAMTS1, TSPAN14, CLU, RASGEF1C, SORL1, BLNK, ABCA7
Column: 43587_2023_550_MOESM3_ESM.xlsx-S_Table_11a-Unnamed_2

Paper: PMC10798889
